Paper: PMC4990373
Gene lists read by software from the paper's tables and supplementary files (Rummagene). Names were converted to human gene symbols, whatever the organism studied; row order is not kept.

Column: ott-9-5073.nxml--Gene
Caption: risk and grade ≥2 neuropathy and risk according to gene SNPs are summarized in **Table 4**  ORs of neuropathy risk and grade ≥2 neuropathy risk according to genotypesOR (95% CI)CYP3A4CYP2C8ABCB1ERCC1ERCC2ERBB2P53FDGFR
Genes (7): TP53, CYP2C8, CYP3A4, ERCC2, ERBB2, ERCC1, ABCB1
